Source: Rummagene, which extracts columns of genes from supplementary tables. Genes are given as human symbols even where the study used another organism, and not in the table's order.

Genes (105): PTCH1, STX16, PSAP, SERPINE2, PIK3C3, AMPH, LRRK2, SNX1, TFRC, EGFR, FGD6, GGA3, SORL1, TBC1D5, RAB32, CHMP6, RAB43, SYPL1, SNX6, DCTN1, VPS35, ANKRD50, SNX31, ATG9A, VAC14, SORCS2, VPS26B, SNX3, VPS26A, FURIN, STX10, USP8, SNX8, SNX5, CTSH, ANKRD27, ENTR1, SLC2A1, VPS26C, PGRMC1, SORCS3, OCRL, CLN5, VPS45, SNX2, STAM, STX17, MFF, HOOK1, WAS, TAMALIN, WASHC1, CTSD, TBC1D4, TRIM27, ERGIC2, CLINT1, RAB28, BRMS1L, FKBP15, RAB29, BICD1, EPS15, WLS, WASHC5, SORT1, SNX27, PIGA, IGF2R, RAB7A, MUL1, DNAJC13, SNX4, GPR107, GGA2, M6PR, EHD1, DENND5A, GOLGA4, TF, CLTC, NLGN2, NEDD4L, WASHC4, PTCHD3, VPS29, STX6, TSG101, GOLPH3, RAE1, TGOLN2, BACE1, LGR5, PI4K2A, SNX17, BRMS1, CLASP1, GRK4, EEA1, PIGR, UBE2O, RAB11B, ANXA7, HGS, VPS36
Column: pnas.2118755119.sd02.xlsx-Retromer_107_genes_list_DE_FCTX-Gene_name

Genes (103): STAM, AMPH, ANKRD27, ERGIC2, TBC1D5, SORCS2, EPS15, BRMS1, TRIM27, BICD1, SNX27, BRMS1L, SERPINE2, OCRL, PIK3C3, TBC1D4, IGF2R, RAB43, TF, VPS26B, VPS36, FGD6, CHMP6, BACE1, SLC2A1, GRK4, SNX17, RAB29, GOLGA4, EGFR, TGOLN2, MUL1, HGS, STX16, STX10, CLASP1, PI4K2A, SORCS3, SNX2, NEDD4L, SYPL1, STX17, WASHC5, CTSD, ATG9A, TFRC, SNX6, DENND5A, SNX5, CLTC, FURIN, UBE2O, PIGA, SNX1, RAB7A, RAB32, USP8, VPS26C, ENTR1, VPS35, SNX8, ANKRD50, LRRK2, CLINT1, PSAP, WASHC4, SNX3, STX6, SNX4, CLN5, MFF, GPR107, VPS45, PGRMC1, VPS29, EEA1, GGA2, ANXA7, NLGN2, FKBP15, GGA3, DCTN1, CTSH, VAC14, WLS, DNAJC13, TSG101, WASHC1, VPS26A, SORT1, GOLPH3, RAB28, TAMALIN, RAE1, M6PR, PTCH1, RAB11B, SORL1, SNX31, HOOK1, WAS, LGR5, EHD1
Column: pnas.2118755119.sd02.xlsx-Retromer_107_genes_list_DE_FCTX-Ensembl_Gene_ID; pnas.2118755119.sd02.xlsx-Retromer_107_genes_list_DE_FCTX-HGNC

Paper: PMC9245686
